Source: Rummagene, which extracts columns of genes from supplementary tables. Genes are given as human symbols even where the study used another organism, and not in the table's order.

Genes (11): RNASE4, CALCRL, ALDH1A1, NR4A1, PTGER3, ANXA1, PLP1, PCP4, IGF2, CRABP2, TGFBR2
Column: 1472-6874-7-5.nxml--Symbol
Caption: genes were found to be responsive to estrogen treatment in the rat uterus. Table **3**  Human and rat orthologous genes differentially expressed in human uterine fibroids and E2-responsive in the rat uterusPTGER3TGFBR2PCP4CALCRLALDH1A1ANXA1CRABP2L-PTGDSNR4A1PLP1RNASE4IGF2

Paper: PMC1852551
